Source: Rummagene, which extracts columns of genes from supplementary tables. Genes are given as human symbols even where the study used another organism, and not in the table's order.

Genes (255): ABCB1, ABCC2, ABL1, ABL2, ACSL3, ADAMTS20, ADGRB3, AFF1, AFF3, ALK, AMER1, APC, ARID1A, ARID1B, ARID2, ARNT, ATF1, ATM, ATR, AURKB, AXIN1, AXIN2, AXL, BCL11A, BCL2, BCL9, BCR, BIRC3, BIRC5, BLM, BMPR1A, BRCA1, BRCA2, BRIP1, BUB1B, C8orf34, CASP8, CBL, CCND1, CDA, CDH11, CDH2, CDK4, CDK8, CHD7, CHEK2, CKS1B, COL7A1, CREBBP, CRLF2, CSF1R, CSMD3, CTNNA1, CUX1, CYP2C19, CYP2C9, DCC, DDR1, DICER1, DIS3L2, DNMT1, DNMT3A, DST, EML4, EP300, EP400, EPHA3, EPHA7, EPHB1, ERBB2, ERBB4, ERCC5, ERG, ESR1, ESR2, ETS1, ETV1, EZH2, FANCA, FANCC, FANCG, FAS, FBXW7, FCGR3A, FGFR1, FGFR4, FLCN, FLT4, FN1, GATA3, GBA1, GDNF, GNAS, GPC3, GRIN2A, HCAR1, HFE, HIF1A, HLF, HMBS, HSP90AA1, IGF1R, IGF2R, IL2RB, IL6ST, IL7R, ING4, ITGA10, ITGB3, JAK1, JAK2, JUN, KAT6A, KAT6B, KDM5C, KDM6A, KDR, KEAP1, KIT, KLF4, KMT2A, KMT2C, KMT2D, LAMA2, LCK, LIFR, LPP, LRP1B, LTK, MAP3K1, MAPK8, MARK4, MAX, MED12, MED13, MEN1, MET, MITF, MLH1, MN1, MSH6, MST1R, MTOR, MTR, MTRR, MUC1, MUTYH, MYC, MYCN, MYH11, MYH9, NBN, NCOA1, NELL2, NF1, NF2, NIN, NLRP1, NOTCH2, NRG1, NSD1, NSD2, NUMA1, NUP214, NUP98, PALB2, PARP1, PAX3, PDGFRA, PDGFRB, PIK3C2B, PIK3CB, PIK3CD, PIK3CG, PIM1, PKHD1, PLEKHG5, PML, PMS1, POLE, POLH, POT1, PPARG, PRDM1, PRF1, PRKAR1A, PSMB1, PSMB2, PSMB5, PSMD2, PTEN, PTPN11, PTPRD, PTPRK, RAD51D, RAF1, REL, RET, RHBDF2, RNASEL, RNF213, RNF43, RSPO2, RSPO3, RXRB, SAMD9, SDHA, SDHC, SETBP1, SETD2, SHOC2, SLC22A1, SLC22A2, SLC34A2, SMARCA4, SMARCB1, SMARCD1, SMARCE1, SNCAIP, SOS1, SPOP, SRC, STAT3, STK11, SYK, SYNE1, TAF1, TAF1L, TAS2R38, TCF12, TCF7L2, TENT5C, TERT, TET1, TET2, THBS1, TOP1, TP53, TPR, TRAF7, TRIM24, TRIP11, TRRAP, TSC1, TSC2, TSHR, TYK2, UBR5, UGT1A9, UMPS, USP9X, WDCP, WRN, XRCC1, YES1
Column: TCA-12-181-s002.xlsx-Table_S1-Hugo_Symbol
Caption: Table S2 Somatic mutations of training set  Click here for additional data file

Genes (200): ABCB1, ABCC2, ABCC4, ABL2, ADAMTS20, ADGRA2, AFF1, AFF3, AKAP9, AMER1, AR, ARID1B, ARNT, ASXL1, ATM, ATR, ATRX, AURKA, AURKC, AXL, BCL11A, BCL2, BCL6, BCOR, BCR, BRAF, BRCA2, BRD3, CASP8, CBL, CCDC6, CCND2, CDH1, CDH11, CDH2, CDK4, CHD7, COL1A1, COL7A1, CREBBP, CSF1R, CSMD3, CUX1, CYP19A1, CYP2C19, DCC, DDB2, DDR1, DICER1, DIS3L2, DNMT1, DST, EML4, EP300, EPHA3, EPHB6, ERBB2, ERBB3, ERCC3, ESR1, ETS1, ETV6, EZH2, EZR, FAH, FANCA, FANCC, FANCD2, FBXO7, FGFR1, FLI1, FLT1, FN1, FSTL5, GATA3, GBA1, GDNF, GNAS, GPC3, GRIN2A, GRM8, HCAR1, HLF, HSP90AA1, IGF1R, IGF2R, IKBKB, IL21R, ITGB2, JAK2, JAK3, KAT6A, KAT6B, KIF5B, KIT, KLF6, KMT2A, KMT2C, KMT2D, LAMA2, LAMP1, LIFR, LRP1B, LTF, MAGI1, MAP2K1, MAP3K7, MAPK8, MED12, MED13, MEN1, MITF, MLH1, MLLT10, MMP2, MN1, MTOR, MTRR, MUTYH, MYH11, NCOA2, NCOR1, NF1, NFKB1, NIN, NLRP1, NOTCH2, NOTCH4, NSD1, NSD2, NTRK1, NTRK3, NUMA1, NUP214, NUP98, PALB2, PARP1, PAX5, PDGFRA, PDGFRB, PIK3C2B, PIK3CA, PIK3CD, PKHD1, PMS2, POLH, POT1, POU5F1, PPARG, PPP2R1A, PSMB2, PTCH1, PTPRK, PTPRT, RARB, RNASEL, RNF213, RNF43, ROS1, RRM1, RXRA, SAMD9, SDHB, SETBP1, SH2B3, SLC22A1, SLC25A13, SLCO1B1, SMAD2, SMO, SNCAIP, SOCS1, SOS1, SPOP, STAG2, STK36, SYK, SYNE1, TAF1, TAS2R38, TET1, THBS1, TLR4, TNFAIP3, TPR, TRIM33, TRIM37, TRIP11, TRRAP, TSC2, TSHR, U2AF1, UBR5, UGT1A1, USP9X, WDCP, WRN, WT1, XPC, XRCC1
Column: TCA-12-181-s003.xlsx-Sheet1-Hugo_Symbol
Caption: Table S3 Somatic mutations of validation set  Click here for additional data file

Paper: PMC7812078
